Paper: PMC10895727
Source: Rummagene, which extracts columns of genes from supplementary tables. Genes are given as human symbols even where the study used another organism, and not in the table's order.

Column: 13059_2024_3185_MOESM1_ESM.pdf-17-Unnamed_0
Genes (20): ARL8A, ARSB, BNIP2, BPIFB1, COL9A2, CTSA, HLA-DQA1, HPGD, IL2RA, IL2RB, IL2RG, ILF2, NR2C2, PDIA5, PELI2, PPM1K, RPL35A, TYROBP, ZNF570, ZNF655
